Paper: PMC6044384
Source: Rummagene, which extracts columns of genes from supplementary tables. Genes are given as human symbols even where the study used another organism, and not in the table's order.

Column: oncotarget-09-29036.nxml--Unnamed_1
Caption: the initial tumor of a third patient, RNA-seq was employed on 11 initial and 1**2**  Select differentially-expressed genes in recurrent GBMGene symbolTFIFIT2AATKCDK18BCAS1MAP7FGFR2FTLFGF1STAT1LAMP2
Genes (11): BCAS1 CDK18 FGF1 FGFR2 FTL IFIT2 LAMP2 LMTK1 MAP7 STAT1 TF
